Paper: PMC4556673 (part 3 of 3)
Gene lists read by software from the paper's tables and supplementary files (Rummagene). Names were converted to human gene symbols, whatever the organism studied; row order is not kept.

Column: pone.0136851.s007.xlsx-all-Unnamed_21
Genes (1066): A2M, A2ML1, ABCB10, ABHD2, ACAN, ACBD3, ACKR1, ACP1, ACRBP, ACSM4, ACTA1, ACTA2, ACTN2, ADAM15, ADAM17, ADAMTS17, ADAMTS4, ADAMTSL4, ADAR, ADCK5, ADCY8, ADGRB1, ADI1, ADIPOR2, ADM2, ADSS2, AEN, AGO2, AGT, AHCTF1, AICDA, AIM2, AKAP3, AKT3, ALDH1A3, ALDH9A1, ALG1L2, ALKAL2, ALLC, AMN, ANGEL2, ANK1, ANKRD1, ANKRD22, ANKRD23, ANKRD36, ANO2, ANP32E, ANPEP, ANXA9, AP3S2, APCS, APH1A, APOA2, APOBEC1, APOLD1, AQP10, ARC, ARF1, ARHGAP30, ARHGAP39, ARHGEF11, ARHGEF2, ARNT, ARRDC4, ART4, ARV1, ASAP1, ASAP2, ASB7, ASH1L, ASTL, ATAD1, ATF3, ATF6, ATF7IP, ATN1, ATP1A2, ATP1A4, ATP6V1C2, ATP8A1, ATP8B2, B3GALNT2, B4GALNT3, B4GALT3, BATF3, BCAN, BCL2L14, BGLAP, BLM, BNIPL, BOLA1, BOP1, BORCS5, BPNT1, BTAF1, C12orf57, C12orf60, C1R, C1RL, C1S, C1orf116, C1orf198, C1orf226, C1orf35, C1orf54, C1orf56, C1orf74, C2CD4D, C3AR1, C4BPA, C4BPB, C8orf33, C8orf82, CA14, CACNA1C, CACNA2D4, CADM3, CAMK1G, CAPN9, CASQ1, CATSPERE, CCDC166, CCDC190, CCDC77, CCN4, CCND2, CCNYL1, CCSAP, CCT3, CD163, CD163L1, CD1A, CD1B, CD1C, CD1D, CD1E, CD244, CD34, CD4, CD46, CD48, CD55, CD5L, CD69, CD84, CD9, CDC42BPA, CDC42BPB, CDC42SE1, CDCA3, CDKN1B, CELF3, CENPF, CEP170, CERS2, CERS3, CFAP126, CFAP141, CFAP45, CGN, CH25H, CHD2, CHD4, CHML, CHRAC1, CHRM3, CHRNB2, CHSY1, CHTOP, CIAO1, CIART, CIB1, CIMIP5, CKS1B, CLEC12A, CLEC12B, CLEC1A, CLEC2A, CLEC2B, CLEC2D, CLEC4A, CLEC4C, CLEC4D, CLEC4E, CLEC6A, CLEC7A, CLEC9A, CLK2, CLSTN3, CMPK2, CNNM3, CNNM4, CNST, COA6, COG2, COL11A2, COL22A1, COL7A1, COLEC11, COMMD5, COPA, COPS7A, COQ3, COQ8A, COX20, CPSF1, CPSF3, CR1, CR1L, CR2, CRABP2, CRACR2A, CREB3L4, CREBL2, CRP, CRTC2, CRTC3, CRYBG3, CT47A10, CT47A11, CT47A5, CT47A7, CT47A8, CT47A9, CTSK, CTSS, CYC1, CYP11B1, CYP11B2, CYP26C1, CYRIA, CYRIB, CYS1, DAP3, DAZL, DCAF8, DCDC2C, DCP1B, DCST1, DCST2, DDR2, DDX1, DDX47, DEDD, DENND3, DENND4B, DET1, DGAT1, DISC1, DMTN, DNAAF11, DNAH14, DPM3, DPPA3, DRC8, DTL, DUSP12, DUSP16, DUSP2, DUSP23, DYNLT2B, DYRK3, DYRK4, E2F6, ECM1, EDARADD, EEF1D, EFNA1, EFNA3, EFR3A, EGLN1, EIF2D, EIPR1, EMG1, EMP1, ENAH, ENO2, ENSA, ENTREP3, EPHX1, EPPK1, EPRS1, ERC1, ERO1B, ESRRG, ETV3, ETV3L, ETV6, EXO1, EXOC6, EXOC8, EXOSC4, F11R, FAHD2A, FAHD2B, FAM110C, FAM135B, FAM174B, FAM178B, FAM234B, FAM89A, FANCI, FAS, FBXL14, FBXL6, FCAMR, FCER1A, FCER1G, FCGR1A, FCGR2A, FCGR2B, FCGR3A, FCMR, FCRL1, FCRL2, FCRL3, FCRL4, FCRL5, FCRL6, FCRLA, FCRLB, FDPS, FERRY3, FES, FGF23, FGF6, FGFBP3, FH, FKBP4, FLAD1, FLVCR1, FMN2, FOXD4, FOXH1, FOXJ2, FOXM1, FSAF1, FURIN, G0S2, GABARAPL1, GABBR1, GABPB2, GALNT2, GALNT8, GAPDH, GARIN4, GATAD2B, GBA1, GCSAML, GDF3, GDPGP1, GEN1, GFUS, GGPS1, GJC2, GLI4, GLMP, GML, GNB3, GNG4, GOLIM4, GOLPH3L, GON4L, GPAA1, GPAT2, GPATCH2, GPATCH4, GPIHBP1, GPR137B, GPR162, GPR19, GPR20, GPRC5A, GPRC5D, GPT, GREB1, GREM2, GRHL1, GRIN2B, GRINA, GRXCR1, GSDMC, GSDMD, GSG1, GUCY2C, GUK1, H2AC18, H2AC19, H2AC25, H2AJ, H2BC18, H2BC21, H2BC26, H3-3A, H3-4, H3C13, H3C14, H3C15, H4C14, H4C15, H4C16, HAPLN2, HAPLN3, HAX1, HCN3, HDDC3, HDGF, HEATR1, HEBP1, HECTD2, HGH1, HHAT, HHEX, HHLA1, HNRNPU, HORMAD1, HPCAL1, HSD11B1, HSD17B7, HSF1, HSPA6, HTR7, IAH1, IARS2, IBA57, ID2, IDE, IDH2, IFFO1, IFI16, IFIT1, IFIT1B, IFIT2, IFIT3, IFIT5, IGF1R, IGSF8, IGSF9, IKBKE, IL10, IL19, IL20, IL24, IL6R, IL9R, ILF2, ING4, INSRR, INTS3, INTS7, IQGAP1, IQGAP3, IQSEC3, IRF2BP2, IRF6, ISG20, ISG20L2, ITFG2, ITGB1BP1, ITLN1, ITLN2, ITPKB, ITPRIPL1, JMJD4, JRK, JTB, KANSL3, KCNA1, KCNA5, KCNF1, KCNH1, KCNIP2, KCNIP3, KCNJ10, KCNJ9, KCNK1, KCNK2, KCNK9, KCNN3, KCNQ3, KCNS3, KCTD3, KDM5A, KHDC4, KHDRBS3, KIDINS220, KIF11, KIF20B, KIF26B, KIF7, KIFC2, KIRREL1, KLF11, KLHDC9, KLLN, KLRB1, KLRC1, KLRC3, KLRC4, KLRD1, KLRF1, KLRF2, KLRG1, KLRK1, KMO, KRTCAP2, LAG3, LAMB3, LAMTOR2, LBR, LEFTY1, LEFTY2, LENEP, LGALS8, LIN9, LINGO4, LINS1, LIPA, LIPF, LIPJ, LIPK, LIPM, LIPN, LMAN2L, LMNA, LMX1A, LPAR5, LPIN1, LRATD1, LRCH4, LRP6, LRRC14, LRRC23, LRRC28, LRRC52, LRRC71, LRRK1, LTAP1, LTBR, LY6D, LY6E, LY6H, LY6K, LY9, LYNX1, LYPD2, LYPLAL1, LYSMD1, LYSMD4, LYST, M6PR, MAF1, MAFA, MAGOHB, MAL, MAN2A2, MAP10, MAP1LC3C, MAPK15, MAPKAPK2, MBOAT2, MCL1, MCTP2, MDFIC, MEF2A, MEF2D, MELTF, MESP1, MESP2, METTL25B, MEX3A, MFAP5, MFGE8, MGST3, MINDY1, MINPP1, MIOX, MIXL1, MLF2, MLLT11, MNDA, MPZ, MROH1, MROH6, MRPL24, MRPL46, MRPL51, MRPL55, MRPL9, MRPS11, MRPS21, MRPS5, MSGN1, MSTO1, MTIF3, MTMR11, MTR, MTX1, MUC1, MYC, MYCN, MYT1L, NANOG, NANOGNB, NANOGP8, NAPRT, NAXE, NBAS, NBPF12, NCAPD2, NCAPH, NCBP2, NCSTN, NDRG1, NDUFA9, NDUFS2, NECAP1, NECTIN4, NEK2, NENF, NES, NEURL3, NGRN, NHLH1, NID1, NINJ2, NIT1, NLRP3, NOL10, NOP2, NOS1AP, NPR1, NR2F2, NRBP2, NSL1, NT5C1B, NT5C1B-RDH14, NTF3, NTPCR, NTRK1, NTRK3, NTSR2, NUF2, NUP133, NUP210L, OAZ3, OBSCN, OC90, ODC1, OLFML2B, OLR1, OPLAH, OPN1MW, OPN3, OR10J1, OR10J5, OR10K1, OR10K2, OR10R2, OR10T2, OR10X1, OR10Z1, OR11L1, OR13G1, OR14A16, OR14A2, OR14C36, OR14I1, OR14K1, OR1C1, OR2AJ1, OR2AK2, OR2B11, OR2B6, OR2L13, OR2M2, OR2M3, OR2M4, OR2M5, OR2M7, OR2T1, OR2T10, OR2T11, OR2T12, OR2T2, OR2T27, OR2T29, OR2T3, OR2T33, OR2T34, OR2T35, OR2T4, OR2T5, OR2T6, OR2T8, OR2W3, OR4F6, OR5AC2, OR6F1, OR6K2, OR6K3, OR6K6, OR6N1, OR6N2, OR6P1, OR6Y1, OTUD7B, P3H3, PACC1, PANK1, PAPSS2, PAQR6, PARP1, PARP10, PARP11, PBX1, PBXIP1, PCGF5, PCNX2, PCP4L1, PCSK6, PDIA6, PEA15, PEAR1, PEX11A, PEX5, PFDN2, PFKFB2, PGBD2, PGBD5, PGPEP1L, PHB2, PHC1, PHF20L1, PI4KB, PIANP, PIGM, PIGR, PIGZ, PIP5K1A, PKLR, PLBD1, PLD5, PLEC, PLEKHA5, PLEKHG6, PLEKHO1, PLIN1, PLXNA2, PMF1, PMVK, PNISR, POGZ, POLG, POTEI, POTEJ, POU2F1, PPOX, PPP1R3C, PPP2R5A, PPP5C, PRB1, PRB3, PRB4, PRC1, PRCC, PRH1, PRH2, PRMT8, PROM2, PROX1, PRPF3, PRR4, PRSS38, PRUNE1, PSEN2, PSMB4, PSMD4, PTEN, PTK2, PTMS, PTP4A3, PTPN14, PTPN6, PUF60, PXDN, PYCR3, PYGO2, PYHIN1, PZP, RAB13, RAB25, RAB3GAP2, RAB4A, RAD51AP1, RAD51AP2, RAD52, RASSF5, RBP5, RCCD1, RCOR1, RCOR3, RD3, RECQL4, RFX5, RGMA, RGS4, RGS5, RGS7, RHBG, RHCG, RHNO1, RHOU, RHPN1, RIMKLB, RIOX2, RIT1, RLBP1, RNASEH1, RNF144A, RNF187, RNLS, ROCK2, RORC, RPL8, RPP30, RPS27, RPS6KC1, RPS7, RRM2, RRP15, RSAD2, RUSC1, RXFP4, RXRG, RYR2, S100A1, S100A13, S100A14, S100A16, S100A2, S100A3, S100A4, S100A5, S100A6, SACK1H, SCAMP3, SCCPDH, SCNM1, SCNN1A, SCRIB, SCRT1, SDCCAG8, SDE2, SDHC, SELENBP1, SEMA4A, SEMA4B, SEMA4C, SEMA6C, SERTAD4, SF3B4, SH2D1B, SH2D2A, SH3BP5L, SH3YL1, SHARPIN, SHC1, SHE, SHISA3, SIPA1L2, SLA, SLAMF1, SLAMF6, SLAMF7, SLAMF8, SLAMF9, SLC16A12, SLC25A44, SLC27A3, SLC2A2, SLC30A1, SLC30A10, SLC33A2, SLC35F3, SLC39A1, SLC39A4, SLC45A4, SLC50A1, SLC52A2, SLC66A3, SLC6A12, SLC6A13, SLCO3A1, SLURP1, SMC6, SMG5, SMYD2, SMYD3, SNAPIN, SNRNP200, SNRPA1, SNTG2, SNX27, SPATA45, SPATA46, SPATC1, SPG7, SPMIP3, SPRTN, SPRY3, SPSB2, SPTA1, SRGAP2, SSR2, ST3GAL1, ST8SIA2, STAMBPL1, STARD7, STUM, STYK1, SV2A, SV2B, SYNM, SYT11, SYT14, TAF1B, TAF5L, TAGLN2, TAPBPL, TARBP1, TARS2, TARS3, TAS2R42, TAS2R7, TAS2R8, TAS2R9, TATDN3, TBCE, TDRD10, TDRKH, TEAD4, TEX28, TFB2M, TG, TGFB2, THBS3, THEM4, THEM5, THEM6, TICRR, TIGAR, TM2D3, TM4SF19, TMCO1, TMEM127, TMEM18, TMEM52B, TMEM71, TMEM79, TMOD4, TNF, TNFRSF1A, TNKS2, TOMM20, TOMM40L, TONSL, TOP1MT, TPI1, TPM3, TPO, TRAF3, TRAF3IP3, TRAF5, TRAPPC12, TRAPPC9, TRIB2, TRIM11, TRIM17, TRIM43, TRIM43B, TRIM49, TRIM49D2, TRIM58, TRIM64, TRIM67, TSACC, TSC22D1, TSNARE1, TSNAX, TSPAN9, TTC13, TTC23, TTC24, TTLL13, TUFT1, TULP3, UAP1, UBAP2L, UBE2Q1, UBQLN4, UCK2, UHMK1, UNC45A, URB2, USF1, USH2A, USP21, USP5, UTP25, VAMP1, VAMP7, VANGL2, VASH2, VHLL, VN1R5, VPS28, VPS33B, VPS45, VPS72, VSIG8, VSNL1, VWF, WBP11, WDR64, WDR93, WDR97, WNK1, WNT3A, WNT5B, WNT9A, YBX3, YOD1, YWHAQ, ZBTB18, ZBTB7B, ZC3H11B, ZC3H3, ZFAT, ZFP41, ZFTRAF1, ZNF124, ZNF16, ZNF2, ZNF250, ZNF251, ZNF34, ZNF384, ZNF496, ZNF514, ZNF517, ZNF623, ZNF669, ZNF670, ZNF672, ZNF678, ZNF687, ZNF692, ZNF696, ZNF7, ZNF705A, ZNF707, ZNF710, ZNF774, ZNG1A

Column: pone.0136851.s007.xlsx-all-Unnamed_24
Genes (1571): A2M, A2ML1, ABCB10, ABCC2, ABHD2, ABHD6, ACAN, ACBD3, ACKR1, ACOX2, ACP1, ACRBP, ACSM4, ACSM6, ACTA1, ACTA2, ACTN2, ACTR1A, ACTR8, ADAM10, ADAM15, ADAM17, ADAMTS17, ADAMTS4, ADAMTS9, ADAMTSL4, ADAR, ADARB1, ADCK5, ADCY8, ADGRB1, ADI1, ADIPOR2, ADM2, ADRA2B, ADSS2, AEN, AFG2B, AGO2, AGT, AHCTF1, AICDA, AIM2, AKAP3, AKT3, ALDH18A1, ALDH1A2, ALDH1A3, ALDH9A1, ALG1L2, ALKAL2, ALLC, AMN, ANGEL2, ANKDD1A, ANKRD1, ANKRD2, ANKRD22, ANKRD23, ANKRD36, ANKRD55, ANKRD63, ANO2, ANP32E, ANPEP, ANXA2, ANXA9, AP3S2, AP4E1, APCS, APH1A, APH1B, APOA2, APOBEC1, APOLD1, APPL1, AQP10, AQP9, ARC, ARF1, ARF4, ARHGAP19, ARHGAP30, ARHGAP39, ARHGEF11, ARHGEF2, ARHGEF3, ARID4B, ARID5A, ARL3, ARL6IP5, ARMH3, ARNT, ARPP19, ARRDC4, ART4, ARV1, AS3MT, ASAP1, ASAP2, ASB14, ASB7, ASH1L, ASIC1, ASTL, ATAD1, ATF3, ATF6, ATF7IP, ATN1, ATOSA, ATP1A2, ATP1A4, ATP5MK, ATP6V1C2, ATP8A1, ATP8B2, ATP8B4, ATXN7, AVPI1, B2M, B3GALNT2, B4GALNT3, B4GALT3, BAHD1, BAP1, BATF3, BCAN, BCL2L10, BCL2L14, BET1L, BGLAP, BLM, BLNK, BLOC1S2, BLOC1S6, BNIP2, BNIPL, BOLA1, BOP1, BORCS5, BORCS7, BPNT1, BTAF1, BTRC, BUB1B, C10orf62, C12orf57, C12orf60, C15orf62, C1R, C1RL, C1S, C1orf116, C1orf198, C1orf226, C1orf35, C1orf54, C1orf56, C1orf74, C21orf58, C2CD4A, C2CD4B, C2CD4D, C3AR1, C3orf38, C3orf49, C4BPA, C4BPB, C8orf33, C8orf82, CA12, CA14, CACNA1C, CACNA1D, CACNA2D3, CACNA2D4, CADM2, CADM3, CADPS, CALHM1, CALHM2, CALHM3, CAMK1G, CAPN3, CAPN9, CASQ1, CATSPER2, CATSPERE, CBY2, CC2D2B, CCDC166, CCDC190, CCDC32, CCDC66, CCDC77, CCDC9B, CCN4, CCNB2, CCND2, CCNDBP1, CCNJ, CCNO, CCSAP, CCT3, CCZ1B, CD163, CD163L1, CD1A, CD1B, CD1C, CD1D, CD1E, CD244, CD34, CD4, CD46, CD48, CD55, CD5L, CD69, CD84, CD9, CDAN1, CDC42BPA, CDC42BPB, CDC42SE1, CDCA3, CDH13, CDKN1B, CELF3, CENPF, CEP15, CEP152, CEP170, CEP55, CERS2, CERS3, CFAP126, CFAP141, CFAP20DC, CFAP45, CGGBP1, CGN, CGNL1, CH25H, CHAC1, CHD2, CHD4, CHDH, CHML, CHMP2B, CHRAC1, CHRM3, CHRNB2, CHST14, CHSY1, CHTOP, CHUK, CIAO1, CIAO2A, CIART, CIB1, CIMIP5, CKMT1A, CKS1B, CLEC12A, CLEC12B, CLEC1A, CLEC2A, CLEC2B, CLEC2D, CLEC4A, CLEC4C, CLEC4D, CLEC4E, CLEC6A, CLEC7A, CLEC9A, CLK2, CLSTN3, CMPK2, CNNM1, CNNM2, CNNM3, CNNM4, CNST, CNTN3, CNTNAP3B, COA6, COG2, COG3, COL11A2, COL18A1, COL22A1, COL6A1, COL6A2, COL7A1, COLEC11, COMMD5, COPA, COPS2, COPS7A, COQ3, COQ8A, COX15, COX20, COXFA4L3, CPB2, CPEB3, CPN1, CPSF1, CPSF3, CR1, CR1L, CR2, CRABP2, CRACR2A, CREB3L4, CREBL2, CRP, CRTAC1, CRTC2, CRTC3, CRYBG3, CSNK1G1, CTDSPL2, CTSK, CTSS, CTXN2, CUEDC2, CUTC, CWF19L1, CYC1, CYP11B1, CYP11B2, CYP17A1, CYP19A1, CYP26A1, CYP26C1, CYP2C18, CYP2C19, CYP2C8, CYP2C9, CYRIA, CYRIB, CYS1, DAP3, DAPK2, DAZL, DCAF8, DCDC2C, DCP1A, DCP1B, DCST1, DCST2, DDR2, DDX1, DDX4, DDX47, DEDD, DENND3, DENND4B, DENND6A, DESI2, DET1, DGAT1, DHX29, DIP2A, DISC1, DISP2, DLL4, DMRTC1, DMTN, DMXL2, DNAAF11, DNAAF4, DNAH12, DNAH14, DNAJC17, DNASE1L3, DNMBP, DNTT, DPCD, DPM3, DPPA3, DRC8, DTL, DTWD1, DUOX1, DUOX2, DUOXA1, DUOXA2, DUSP12, DUSP16, DUSP2, DUSP23, DUT, DYRK3, DYRK4, E2F6, EBLN2, ECM1, EDARADD, EEF1D, EFNA1, EFNA3, EFR3A, EGLN1, EHD4, EIF2D, EIF3J, EIF4E3, EIPR1, ELL3, ELOVL3, EMG1, EMP1, ENAH, ENO2, ENSA, ENTPD1, ENTPD7, ENTREP3, EOGT, EPB42, EPHA3, EPHX1, EPPK1, EPRS1, ERC1, ERC2, ERICH6B, ERLIN1, ERO1B, ESD, ESRRG, ETV3, ETV3L, ETV6, EXD1, EXO1, EXOC6, EXOC8, EXOSC1, EXOSC4, F11R, FAHD2A, FAHD2B, FAM107A, FAM110C, FAM135B, FAM174B, FAM178B, FAM227B, FAM234B, FAM3D, FAM81A, FAM89A, FAM90A1, FANCI, FAS, FBN1, FBXL14, FBXL15, FBXL22, FBXL6, FBXW4, FCAMR, FCER1A, FCER1G, FCGR1A, FCGR2A, FCGR2B, FCGR3A, FCMR, FCRL1, FCRL2, FCRL3, FCRL4, FCRL5, FCRL6, FCRLA, FCRLB, FDPS, FERRY3, FES, FEZF2, FFAR4, FGF23, FGF6, FGF8, FGFBP3, FH, FHIT, FKBP4, FLAD1, FLNB, FLVCR1, FMN2, FOXB1, FOXD4, FOXH1, FOXJ2, FOXM1, FOXP1, FRA10AC1, FRAT1, FRAT2, FRG2C, FRMD4B, FRMD5, FSAF1, FTCD, FURIN, FXYD2, FXYD6, G0S2, GABARAPL1, GABPB1, GABPB2, GABRR3, GALK2, GALNT2, GALNT8, GANC, GAPDH, GARIN4, GATAD2B, GATM, GBA1, GBE1, GBF1, GCHFR, GCNT3, GCOM1, GCSAML, GDF3, GDPGP1, GEN1, GFUS, GGPS1, GJC2, GLDN, GLI4, GLMP, GLT8D1, GML, GNB3, GNB5, GNG4, GNL3, GOLGA7B, GOLIM4, GOLM2, GOLPH3L, GON4L, GOT1, GPAA1, GPALPP1, GPAT2, GPATCH2, GPATCH4, GPBP1, GPIHBP1, GPR137B, GPR162, GPR19, GPR20, GPRC5A, GPRC5D, GPT, GREB1, GREM2, GRHL1, GRIN2B, GRINA, GRXCR1, GSDMC, GSDMD, GSG1, GTF2A2, GTF2F2, GUCY2C, GUK1, GXYLT2, H2AC18, H2AC19, H2AC25, H2AJ, H2BC18, H2BC21, H2BC26, H3-3A, H3-4, H3C13, H3C14, H3C15, H4C14, H4C15, H4C16, HAPLN2, HAPLN3, HAUS2, HAX1, HCN3, HDC, HDDC3, HDGF, HEATR1, HEBP1, HECTD2, HELLS, HERC1, HESX1, HGH1, HHAT, HHEX, HHLA1, HIF1AN, HMGB1, HNRNPU, HOGA1, HORMAD1, HPCAL1, HPS1, HPS6, HPSE2, HSD11B1, HSD17B7, HSF1, HSPA6, HTR1F, HTR2A, HTR7, HYPK, IAH1, IARS2, IBA57, ICE2, ID2, IDE, IDH2, IFFO1, IFI16, IFIT1, IFIT1B, IFIT2, IFIT3, IFIT5, IGF1R, IGSF8, IGSF9, IKBKE, IL10, IL17RB, IL17RD, IL19, IL20, IL24, IL31RA, IL6R, IL6ST, IL9, IL9R, ILF2, INA, ING4, INO80, INPPL1, INSRR, INTS3, INTS7, IQGAP1, IQGAP3, IQSEC3, IRF2BP2, IRF6, ISG20, ISG20L2, ITFG2, ITGB1BP1, ITGB2, ITIH1, ITIH3, ITIH4, ITLN1, ITLN2, ITPKA, ITPKB, ITPRIPL1, IVD, JMJD4, JMJD7, JMJD7-PLA2G4B, JRK, JTB, KANSL3, KAZALD1, KBTBD8, KCNA1, KCNA5, KCNF1, KCNH1, KCNIP2, KCNIP3, KCNJ10, KCNJ9, KCNK1, KCNK2, KCNK9, KCNN3, KCNS3, KCTD3, KCTD6, KDM5A, KHDC4, KHDRBS3, KIDINS220, KIF11, KIF20B, KIF26B, KIF7, KIFC2, KIRREL1, KLF11, KLHDC9, KLLN, KLRB1, KLRC1, KLRC3, KLRC4, KLRD1, KLRF1, KLRF2, KLRG1, KLRK1, KMO, KNL1, KNSTRN, KRTCAP2, LACTB, LAG3, LAMB3, LAMTOR2, LBR, LBX1, LCOR, LCP1, LDB1, LDHAL6B, LEFTY1, LEFTY2, LENEP, LEO1, LGALS8, LGI1, LIN9, LINGO4, LINS1, LIPA, LIPC, LIPF, LIPJ, LIPK, LIPM, LIPN, LMAN2L, LMNA, LMOD3, LMX1A, LOXL4, LPA, LPAR5, LPGAT1, LPIN1, LRATD1, LRCH1, LRCH4, LRIG1, LRP6, LRRC14, LRRC23, LRRC28, LRRC52, LRRC57, LRRC63, LRRC71, LRRK1, LSS, LTAP1, LTBR, LTK, LY6D, LY6E, LY6H, LY6K, LY9, LYNX1, LYPD2, LYPLAL1, LYSMD1, LYSMD2, LYSMD4, LYST, LZTS2, M6PR, MAF1, MAFA, MAGI1, MAGOHB, MAL, MAN2A2, MANSC1, MAP10, MAP1A, MAP1LC3C, MAP3K1, MAPDA, MAPK15, MAPK6, MAPKAPK2, MAPKBP1, MARVELD1, MBOAT2, MCL1, MCM3AP, MCTP2, MDFIC, MEF2A, MEF2D, MESP1, MESP2, METTL25B, MEX3A, MFAP1, MFAP5, MFGE8, MGA, MGST3, MIER2, MIER3, MINDY1, MINDY2, MINPP1, MIOX, MITF, MIXL1, MLF2, MLLT11, MMS19, MNDA, MNS1, MORN4, MPZ, MROH1, MROH6, MRPL24, MRPL43, MRPL46, MRPL51, MRPL55, MRPL9, MRPS11, MRPS21, MRPS5, MSGN1, MSTO1, MTFMT, MTMR11, MTR, MTREX, MTX1, MUC1, MUSTN1, MYC, MYCN, MYEF2, MYO1E, MYO5A, MYO5C, MYOF, MYT1L, NANOG, NANOGNB, NANOGP8, NAPRT, NAXE, NBAS, NBPF12, NCAPD2, NCAPH, NCSTN, NDRG1, NDUFA9, NDUFAF1, NDUFB8, NDUFS2, NECAP1, NECTIN4, NEDD4, NEK2, NEK4, NENF, NES, NEURL1, NEURL3, NFKB2, NGRN, NHLH1, NID1, NINJ2, NISCH, NIT1, NKX2-3, NLRP3, NOC3L, NOL10, NOLC1, NOP2, NOS1AP, NPM3, NPR1, NR1I3, NR2F2, NRBP2, NSL1, NT5C1B, NT5C1B-RDH14, NT5C2, NT5DC2, NTF3, NTPCR, NTRK1, NTRK3, NTSR2, NUF2, NUFIP1, NUP133, NUP210L, NUSAP1, NUTM2D, OAZ2, OAZ3, OBSCN, OC90, ODC1, OGA, OIP5, OLFML2B, OLR1, ONECUT1, OPALIN, OPLAH, OPN1LW, OPN3, OR10J1, OR10J5, OR10K1, OR10K2, OR10R2, OR10T2, OR10X1, OR10Z1, OR11L1, OR13G1, OR14A16, OR14A2, OR14C36, OR14I1, OR14K1, OR1C1, OR2AJ1, OR2AK2, OR2B11, OR2G2, OR2G3, OR2G6, OR2L13, OR2M2, OR2M3, OR2M4, OR2M5, OR2M7, OR2T1, OR2T10, OR2T11, OR2T12, OR2T2, OR2T27, OR2T29, OR2T3, OR2T33, OR2T34, OR2T35, OR2T4, OR2T5, OR2T6, OR2T8, OR2W3, OR4F15, OR4F6, OR5AC2, OR5H1, OR5H14, OR5H15, OR5H6, OR6F1, OR6K2, OR6K3, OR6K6, OR6N1, OR6N2, OR6P1, OR6Y1, OTUD7B, P3H3, PACC1, PAK6, PANK1, PAPSS2, PAQR6, PARP1, PARP10, PARP11, PATL2, PAX2, PBRM1, PBX1, PBXIP1, PCBP3, PCGF5, PCGF6, PCLAF, PCNT, PCNX2, PCP4L1, PCSK6, PDCD11, PDE12, PDE4D, PDE6C, PDHB, PDIA3, PDIA6, PDLIM1, PDZD7, PDZRN3, PEA15, PEAR1, PEX11A, PEX5, PFDN2, PFKFB2, PGAM1, PGBD2, PGBD5, PGPEP1L, PHB2, PHC1, PHF20L1, PHF7, PHGR1, PHOX2A, PHTF2, PI4K2A, PI4KB, PIANP, PIF1, PIGB, PIGM, PIGR, PIK3AP1, PIP5K1A, PITX3, PKD2L1, PKLR, PLA2G4D, PLA2G4E, PLA2G4F, PLBD1, PLCB2, PLCE1, PLD5, PLEC, PLEKHG6, PLEKHO1, PLIN1, PLPP1, PLPP2, PLXNA2, PMF1, PMS2, PMVK, PNISR, POFUT2, POGZ, POLG, POTEJ, POU1F1, PPIB, PPIP5K1, PPOX, PPP1R14D, PPP1R3C, PPP2R5A, PPP4R2, PPRC1, PRB1, PRB3, PRB4, PRC1, PRCC, PRH1, PRH2, PRICKLE2, PRKCD, PRMT2, PRMT8, PROK2, PROM2, PROX1, PRPF3, PRR4, PRSS38, PRTG, PRUNE1, PSD, PSEN2, PSMB4, PSMD4, PSMD6, PTEN, PTK2, PTMS, PTP4A3, PTPN14, PTPN6, PTPRG, PTTG1IP, PUF60, PXDN, PXK, PYCR3, PYGO1, PYGO2, PYHIN1, PYROXD2, PZP, R3HCC1L, RAB13, RAB25, RAB27A, RAB3GAP2, RAB4A, RAB8B, RAD51, RAD51AP1, RAD51AP2, RAD52, RASSF5, RBP4, RBP5, RBPMS2, RCCD1, RCOR1, RCOR3, RD3, RECQL4, RFT1, RFX5, RFX7, RGMA, RGS4, RGS5, RGS7, RHBG, RHCG, RHNO1, RHOU, RHOV, RHPN1, RIMKLB, RIOX2, RIT1, RLBP1, RMDN3, RNASEH1, RNF111, RNF144A, RNF187, RNLS, ROBO1, ROBO2, ROCK2, RORA, RORC, RPAP1, RPL8, RPP30, RPRD2, RPS27, RPS27L, RPS6KC1, RPS7, RPUSD2, RRM2, RRP12, RRP15, RSAD2, RSL24D1, RSPH10B2, RTF1, RUBCNL, RUSC1, RXFP4, RXRG, RYBP, RYR2, S100A1, S100A13, S100A14, S100A16, S100A2, S100A3, S100A4, S100A5, S100A6, S100B, SACK1H, SCAMP3, SCCPDH, SCD, SCG3, SCNM1, SCNN1A, SCRIB, SCRT1, SDCCAG8, SDE2, SDHC, SEC31B, SECISBP2L, SELENBP1, SEMA3G, SEMA4A, SEMA4B, SEMA4C, SEMA6C, SEMA6D, SERF2, SERTAD4, SETD9, SETDB1, SF3B4, SFMBT1, SFRP5, SFXN2, SFXN3, SH2D1B, SH2D2A, SH3BP5L, SH3PXD2A, SH3YL1, SHARPIN, SHC1, SHC4, SHE, SHF, SHISA3, SHQ1, SIAH3, SIPA1L2, SLA, SLAMF1, SLAMF6, SLAMF7, SLAMF8, SLAMF9, SLC12A1, SLC16A12, SLC19A1, SLC24A5, SLC25A26, SLC25A28, SLC25A30, SLC25A44, SLC27A2, SLC27A3, SLC28A2, SLC30A1, SLC30A10, SLC30A4, SLC33A2, SLC35F3, SLC35G1, SLC38A9, SLC39A1, SLC39A4, SLC45A4, SLC50A1, SLC52A2, SLC66A3, SLC68A1, SLC6A12, SLC6A13, SLCO3A1, SLF2, SLMAP, SLTM, SLURP1, SLX9, SMC6, SMG5, SMYD2, SMYD3, SNAP23, SNAP47, SNAPIN, SNRNP200, SNRPA1, SNTG2, SNTN, SNX1, SNX22, SNX27, SORBS1, SORD, SPATA17, SPATA31A6, SPATA45, SPATA46, SPATC1, SPATC1L, SPATS1, SPCS1, SPG11, SPG21, SPG7, SPINT1, SPMIP3, SPRTN, SPRY3, SPSB2, SPTA1, SPTBN5, SQOR, SRGAP2, SSR2, ST3GAL1, ST8SIA2, STAB1, STAMBPL1, STARD7, STARD9, STIMATE, STRC, STUM, STYK1, SUCLA2, SUCLG2, SUFU, SUMO3, SV2A, SV2B, SYNM, SYNPR, SYT11, SYT14, TAF1B, TAF5, TAF5L, TAFA1, TAFA4, TAGLN2, TAPBPL, TARBP1, TARS2, TARS3, TAS2R42, TAS2R7, TAS2R8, TAS2R9, TASOR, TATDN3, TBC1D12, TBC1D3C, TBCE, TCF12, TCTN3, TDRD10, TDRKH, TEAD4, TERB2, TEX28, TEX9, TFB2M, TFDP2, TG, TGFB2, TGM5, TGM7, THBS3, THEM4, THEM5, THEM6, THOC7, TICRR, TIGAR, TIPE3, TKT, TLL2, TLN2, TM2D3, TM9SF3, TMCO1, TMEM127, TMEM18, TMEM52B, TMEM62, TMEM71, TMEM79, TMEM87A, TMF1, TMOD2, TMOD3, TMOD4, TNFRSF1A, TNKS2, TNNC1, TOMM20, TOMM40L, TONSL, TOP1MT, TP53BP1, TPI1, TPM1, TPM3, TPO, TPT1, TRAF3, TRAF3IP3, TRAF5, TRAPPC12, TRAPPC9, TRIB2, TRIM11, TRIM17, TRIM43, TRIM43B, TRIM49, TRIM49D2, TRIM58, TRIM64, TRIM67, TRIM69, TRIM8, TRIP4, TRPM7, TSACC, TSC22D1, TSHZ2, TSNARE1, TSNAX, TSPAN9, TTBK2, TTC13, TTC23, TTC24, TTLL13, TUBGCP4, TUFT1, TULP3, TYRO3, UAP1, UBA3, UBAP2L, UBE2L5, UBE2Q1, UBQLN4, UBR1, UBTD1, UCK2, UHMK1, UNC13C, UNC45A, UQCC5, URB2, USF1, USH2A, USP21, USP3, USP5, USP50, USP8, UTP25, VAMP1, VAMP7, VANGL2, VASH2, VGLL3, VHLL, VN1R5, VPS13C, VPS18, VPS28, VPS33B, VPS39, VPS45, VPS72, VSIG8, VSNL1, VWF, WBP11, WBP1L, WDR64, WDR72, WDR76, WDR93, WDR97, WNK1, WNT3A, WNT5A, WNT5B, WNT8B, WNT9A, YBEY, YBX3, YOD1, YWHAQ, ZBTB18, ZBTB7B, ZC3H11B, ZC3H13, ZC3H3, ZDHHC16, ZFAT, ZFP41, ZFTRAF1, ZFYVE19, ZFYVE27, ZNF106, ZNF124, ZNF16, ZNF2, ZNF250, ZNF251, ZNF280D, ZNF34, ZNF384, ZNF496, ZNF514, ZNF517, ZNF518A, ZNF609, ZNF623, ZNF669, ZNF670, ZNF672, ZNF678, ZNF687, ZNF692, ZNF696, ZNF7, ZNF705A, ZNF707, ZNF710, ZNF717, ZNF774, ZNG1A, ZSCAN29
